Source: Rummagene, which extracts columns of genes from supplementary tables. Genes are given as human symbols even where the study used another organism, and not in the table's order.

Genes (7): ALKBH5 FTO METTL16 METTL3 WTAP YTHDF2 YTHDF3
Column: cbm-21-1120.nxml-Table_1-Enzyme

Paper: PMC11745087
